Paper: PMC2360750
Gene lists read by software from the paper's tables and supplementary files (Rummagene). Names were converted to human gene symbols, whatever the organism studied; row order is not kept.

Column: 95-6603455a.nxml--Unnamed_0
Genes (10): ADAMTS10, ELAVL1, RAB11B, NDUFA13, TIMM44, CCL25, ANGPTL4, MARCHF2, CERS4, S1PR2
